Paper: PMC8233428
Source: Rummagene, which extracts columns of genes from supplementary tables. Genes are given as human symbols even where the study used another organism, and not in the table's order.

Column: 41467_2021_24112_MOESM7_ESM.xlsx-TableS5_ORR_Correlates-Unnamed_1
Caption: power. Integrating PD-L1 expression and indication as covariates, only 32 genes were overexpressed and **5**  Supplementary Data 5
Genes (88): ADAMTS10, AGPAT4, ARL6IP1, ATP10D, AZIN2, BTBD19, CACHD1, CCDC102A, CDC25C, CDKN2A, CLPTM1L, CMC1, CNN2, CNOT11, COL4A5, CPO, CRLF1, DRC11, EEPD1, EPHB6, GABBR1, HMGB2, IGF1R, IRX1, ITPKB, KCND3, LDLR, LIF, LLPH, LMBRD2, LPAR1, LPCAT1, LSM3, LTBP4, LURAP1, LYRM1, MAMDC2, MAST1, MRPS30, NLRP1, NUF2, NXN, OSBPL6, PABPC3, PCDHGC3, PDCD6, PDLIM7, PELI2, PID1, PLEC, PLEKHG5, PLK3, PORCN, PRICKLE2, PRIM1, PRR5L, PTPRE, RAB34, RAB3IP, REXO5, RFC4, RFC5, RIN3, RMI2, RPA3, RUMY2, SENP2, SGO1, SH3RF3, SH3TC1, SKA1, SLC22A3, SLC24A3, SMOX, SOX7, TCF7L1, TECTA, TEP1, TGFB1, THBD, TMEM106C, TRIB2, TSHZ2, TSHZ3, UST, YEATS4, ZNF367, ZSWIM6

Column: 41467_2021_24112_MOESM5_ESM.xlsx-TableS4_PDL1_Correlates-Unnamed_1
Caption: expression, and TMB. We first identified genes associated with PD-L1 expression. A total of 1**3**  Supplementary Data 3
Genes (1684): AADAT, ABAT, ABCA5, ABCD2, ABI3, ACACB, ACAD10, ACAP1, ACAP3, ACBD4, ACKR1, ACOT7, ACP5, ACSL4, ACSM2A, ACSM2B, ACSM6, ACTB, ACTR3, ACVR2A, ACVR2B, ADA, ADA2, ADAM19, ADAM8, ADAMDEC1, ADAMTSL4, ADAP2, ADCY5, ADCY7, ADGRE1, ADGRE2, ADGRE3, ADGRE5, ADGRG3, ADGRG5, ADH1C, ADHFE1, ADIRF, ADORA3, ADSS1, ADTRP, AGAP1, AIF1, AIG1, AIM2, AKAP1, AKNA, AKR1B1, AKR7A3, AKR7L, ALDH1L1, ALDH4A1, ALOX5AP, AMPD1, AMT, ANGPTL3, ANKAR, ANKMY1, ANKRD1, ANKRD22, ANKRD37, ANKRD44, ANKRD46, ANKRD50, ANLN, ANOS1, ANXA1, ANXA2, ANXA3, ANXA5, ANXA6, AOAH, AOC2, AP1S2, APBB1IP, APOBEC3B, APOBEC3C, APOBEC3D, APOBEC3G, APOBEC3H, APOBR, APOC1, APOE, APOL3, APOL6, AQP9, AREG, ARHGAP11A, ARHGAP15, ARHGAP18, ARHGAP25, ARHGAP30, ARHGAP32, ARHGAP4, ARHGAP45, ARHGAP6, ARHGAP9, ARHGDIB, ARHGEF1, ARHGEF3, ARHGEF6, ARID5A, ARL4C, ARMH2, ARPC1B, ARRB2, ARRDC5, ARVCF, ASPA, ASPM, ASTN2, ATAT1, ATP10D, ATP2A3, ATP2B2, ATP8B2, ATP8B4, AUNIP, AURKA, AURKB, AXL, B2M, B4GALT1, BAIAP3, BATF, BATF2, BATF3, BBS1, BCAM, BCL2A1, BCL2L12, BCL3, BCL7A, BIN2, BIRC3, BIRC5, BKGD, BLK, BLM, BLVRA, BMAL1, BMAL2, BMP2K, BMP3, BRCA2, BST2, BTBD16, BTBD3, BTBD8, BTG3, BTK, BTLA, BTN2A2, BTN3A1, BTN3A2, BTN3A3, BTNL9, BUB1, BUB1B, C11orf21, C11orf65, C19orf38, C1QA, C1QB, C1QC, C1R, C1S, C1orf162, C2, C20orf96, C3, C3AR1, C4A, C5AR1, C6orf163, C9orf40, CA11, CABLES1, CABP1, CACNA1D, CALHM6, CAMK4, CAP1, CAPG, CAPN13, CAPS, CARD16, CARMIL2, CASP1, CASP10, CASP4, CASP5, CASS4, CAV1, CC2D2A, CCDC141, CCDC146, CCDC148, CCDC152, CCDC170, CCDC191, CCDC40, CCDC69, CCDC88B, CCDC89, CCL13, CCL18, CCL19, CCL2, CCL21, CCL22, CCL23, CCL24, CCL3, CCL4, CCL4L1, CCL5, CCL7, CCL8, CCNA1, CCNA2, CCNB1, CCNB2, CCND2, CCND3, CCNL2, CCR1, CCR2, CCR4, CCR5, CCR6, CCR7, CCR8, CCRL2, CD14, CD163, CD163L1, CD180, CD19, CD1B, CD1C, CD2, CD200R1, CD209, CD22, CD226, CD244, CD247, CD27, CD274, CD28, CD300A, CD300C, CD300E, CD300LF, CD33, CD37, CD38, CD3D, CD3E, CD3G, CD4, CD40, CD40LG, CD44, CD47, CD48, CD5, CD52, CD53, CD6, CD68, CD69, CD7, CD72, CD74, CD79A, CD79B, CD80, CD82, CD83, CD84, CD86, CD8A, CD8B, CD96, CDA, CDC20, CDC25B, CDC45, CDCA8, CDH26, CDK1, CDK18, CDKN3, CEACAM21, CEACAM3, CELF2, CENPE, CENPH, CENPI, CENPK, CENPN, CENPW, CEP128, CEP55, CES3, CFAP144, CFAP44, CFAP54, CFB, CFH, CFP, CGAS, CH25H, CHD6, CHDH, CHI3L1, CHI3L2, CHIT1, CHPT1, CHRM3, CHST11, CHST15, CIART, CIITA, CIMAP1B, CKAP2L, CKLF, CKS1B, CKS2, CLEC10A, CLEC17A, CLEC18B, CLEC2B, CLEC4A, CLEC4D, CLEC4E, CLEC6A, CLEC7A, CLIC2, CLMP, CLNK, CLSPN, CLYBL, CMC2, CMKLR1, CMPK2, CNIH3, CNKSR3, CNMD, CNN2, CNTNAP5, COBLL1, COL22A1, CORO1A, COTL1, COXFA4L3, CPA3, CPA4, CPVL, CPXM1, CR1, CR1L, CR2, CREB3L4, CRIP1, CROCC, CRTAM, CSF1, CSF1R, CSF2, CSF2RA, CSF2RB, CSGALNACT1, CSRNP3, CST6, CST7, CTHRC1, CTLA4, CTSB, CTSC, CTSL, CTSS, CTSW, CTSZ, CX3CR1, CXCL1, CXCL10, CXCL11, CXCL13, CXCL16, CXCL2, CXCL3, CXCL5, CXCL8, CXCL9, CXCR1, CXCR3, CXCR4, CXCR5, CXCR6, CXorf65, CYBA, CYBB, CYLD, CYP1B1, CYP2E1, CYP2J2, CYP2S1, CYP39A1, CYP3A5, CYP4A11, CYRIA, CYRIB, CYSLTR1, CYSLTR2, CYTH4, CYTIP, DAPP1, DCBLD2, DCC, DDC, DDIAS, DDX60, DDX60L, DEF6, DENND1C, DENND3, DEPDC1, DEPTOR, DERL3, DHCR24, DIAPH3, DIO2, DIP2C, DIPK1A, DIRAS2, DLGAP5, DNAH8, DNAJC22, DNAJC5B, DNASE1L3, DNMBP, DOCK1, DOCK10, DOCK11, DOCK2, DOCK8, DOK2, DOK3, DPEP2, DPH3, DPY19L1, DPYD, DRAM1, DRC3, DRC4, DSCAML1, DSE, DTHD1, DTL, DTX3L, DYNC1I1, EAF2, EBI3, ECE1, ECEL1, ECT2, EGR2, ELMO1, ELOVL5, EMB, EMILIN2, EMP3, ENOSF1, ENPP2, ENTPD1, EOMES, EPB41L1, EPB41L3, EPB41L4A, EPPK1, EPS8, EPSTI1, ERAP1, ERBB3, ERCC6L, EREG, ETNK2, ETS1, ETV1, ETV7, EVI2A, EVI2B, EXO1, F13A1, FAAH, FAM13A, FAM149A, FAM174B, FAM209A, FAM20A, FAM78A, FANCA, FANCI, FAP, FARP1, FAS, FASLG, FAT1, FBLN2, FBN2, FBXO2, FBXO6, FCAR, FCER1G, FCGR1A, FCGR2A, FCGR2B, FCGR2C, FCGR3A, FCGR3B, FCHO1, FCMR, FCN1, FCRL1, FCRL2, FCRL3, FCRL5, FCRL6, FDCSP, FERMT3, FGD2, FGD6, FGF2, FGGY, FGL2, FGR, FKBP11, FLI1, FLT3, FLT3LG, FLVCR2, FMNL1, FMNL3, FMOD, FN3K, FNBP1, FNBP1L, FOLR2, FOSL1, FOXM1, FOXP3, FPR1, FPR2, FPR3, FRAS1, FRY, FSIP2, FSTL4, FTL, FUT7, FUT8, FXYD5, FYB1, FYN, FZD3, G6PC1, GAB3, GAL3ST4, GALNT6, GAPT, GAREM1, GARNL3, GAS7, GBGT1, GBP1, GBP2, GBP4, GBP5, GCA, GCH1, GCNT1, GCSAM, GDF6, GFI1, GFPT2, GGTA1, GIMAP2, GIMAP4, GIMAP5, GIMAP6, GIMAP7, GLA, GLIPR1, GLIPR2, GLT1D1, GLYAT, GLYATL1, GM2A, GMFG, GNA15, GNAI2, GNB4, GNG2, GNGT2, GNLY, GOLGA6L9, GOLT1B, GP1BA, GPER1, GPR132, GPR141, GPR155, GPR171, GPR174, GPR18, GPR183, GPR34, GPR65, GPR84, GPRIN3, GPSM3, GPT, GPX8, GRAMD1B, GRAP2, GREM1, GSAP, GSTA1, GSTA2, GSTT2B, GTF2IRD2, GTF2IRD2B, GYPC, GZMA, GZMB, GZMH, GZMK, GZMM, H1-3, H2AC12, H2AC15, H2AC16, H2AC7, H2BC11, H2BC14, H2BC17, H2BC26, H2BC9, H3C12, H3C2, H3C4, H3C7, H3C8, H4C6, H4C9, HAMP, HAO2, HAPLN3, HASPIN, HAVCR2, HCK, HCLS1, HCN3, HCST, HEATR9, HECTD4, HEG1, HEPACAM2, HERC5, HERC6, HFE, HGF, HHAT, HIBCH, HIF1A, HIP1R, HIVEP3, HK3, HLA-A, HLA-C, HLA-DMA, HLA-DMB, HLA-DOA, HLA-DOB, HLA-DQB1, HLA-DQB2, HLA-DRB1, HLA-DRB3, HLA-DRB4, HLA-F, HLA-G, HMGA1, HMGA2, HMMR, HMSD, HOXB3, HPGDS, HPS5, HPSE, HS6ST1, HSD11B1, HSD17B13, HSF4, HSH2D, HSPA13, HTRA4, HVCN1, HYAL1, HYKK, ICAM1, ICAM3, ICOS, ID4, IDO1, IFFO1, IFI16, IFI27, IFI27L2, IFI30, IFI35, IFI44, IFI44L, IFI6, IFIH1, IFIT1, IFIT2, IFIT3, IFIT5, IFITM1, IFITM2, IFITM3, IFNG, IFNGR1, IFT140, IGF2BP2, IGFL2, IGFLR1, IGLL5, IGSF6, IKBKE, IKZF1, IKZF3, IL10, IL10RA, IL12B, IL12RB1, IL12RB2, IL15, IL15RA, IL16, IL18, IL18R1, IL18RAP, IL1A, IL1B, IL1R2, IL21, IL21R, IL24, IL27RA, IL2RA, IL2RB, IL2RG, IL31RA, IL32, IL3RA, IL4I1, IL6, IL7R, INA, INPP5D, INSL3, INTU, IP6K2, IQCN, IQGAP2, IRF1, IRF4, IRF7, IRF8, IRF9, ISG15, ISG20, ISLR, ITGA4, ITGAD, ITGAE, ITGAL, ITGAM, ITGAX, ITGB2, ITGB7, ITK, ITM2A, ITPRIPL1, JAK2, JAK3, JAKMIP1, JAML, JCHAIN, JPT1, JSRP1, KANK1, KANSL1L, KANTR, KBTBD8, KCNA3, KCNAB2, KCNH6, KCNJ2, KCNJ3, KCNJ5, KCNQ5, KDELR3, KDM4B, KIAA1549, KIAA1958, KIF11, KIF14, KIF18A, KIF20A, KIF21B, KIF23, KIF2C, KIF4A, KIFC2, KIR2DL4, KIR3DL2, KLF15, KLHDC9, KLHL5, KLHL6, KLK5, KLRB1, KLRC1, KLRC2, KLRC4, KLRD1, KLRG1, KLRK1, KMO, KNL1, KNSTRN, KPNA2, KRABD3, KYNU, LAG3, LAIR1, LAIR2, LAMA5, LAMP3, LAP3, LAPTM5, LARGE1, LAT, LAT2, LAX1, LCK, LCP1, LCP2, LDLR, LEF1, LGALS1, LGALS9, LHFPL2, LILRA1, LILRA2, LILRA4, LILRA5, LILRA6, LILRB1, LILRB2, LILRB4, LILRB5, LIMK1, LIPA, LIPG, LIPN, LLGL2, LMNB1, LNX1, LNX2, LOC102723407, LOC102724250, LPA, LPIN3, LPXN, LRBA, LRP5, LRRC25, LRRC75B, LRRC8C, LRRK1, LRRTM4, LSP1, LST1, LTA, LTB, LTBP2, LY6E, LY86, LY9, LY96, LYN, LYSMD1, LYSMD2, LYST, LYZ, MAD2L1, MAFB, MAGI1, MAML3, MAN2B1, MAP4K1, MAP4K3, MAP7, MAPK10, MAPT, MARCO, MARVELD3, MATCAP1, MATK, MCEMP1, MCF2L, MCF2L2, MCM5, MCOLN2, MCTP1, MCUB, ME1, ME2, MEFV, MEI1, MEIS1, MELK, MELTF, MFAP3L, MFNG, MICB, MID1, MILR1, MINDY1, MIPOL1, MLKL, MMP1, MMP12, MMP3, MMP7, MMP9, MNDA, MOXD1, MPEG1, MPP1, MRAS, MRC1, MROH2A, MRTFB, MS4A1, MS4A4A, MS4A6A, MS4A7, MSC, MSI2, MSN, MSR1, MST1, MT2A, MTFR2, MTHFD2, MTSS2, MUC20, MX1, MX2, MXI1, MYBL1, MYBL2, MYL12A, MYLIP, MYO1F, MYO1G, MYO5A, MYO6, MYO7A, MYRFL, MYRIP, MZB1, NAALADL2, NABP1, NAIP, NAMPT, NBEAL1, NBPF1, NBPF11, NBPF12, NCAPG, NCAPH, NCEH1, NCF1, NCF2, NCF4, NCKAP1L, NCR1, NDC80, NEIL3, NEK2, NELL2, NFAM1, NFATC2, NFE2L3, NFIA, NFKB2, NFKBIE, NIBAN1, NINJ2, NKG7, NLGN4Y, NLRC3, NLRC4, NLRC5, NLRP3, NME8, NMI, NNMT, NOD2, NOL3, NOS1AP, NPAP1, NPC2, NPL, NR2F2, NR2F6, NRG1, NRROS, NSUN6, NT5E, NUDT1, NUGGC, NUMA1, NXPE3, OAS2, OAS3, OASL, OGFRL1, OIP5, OLR1, OPLAH, OPTN, OR5B21, ORAI1, ORC1, OSCAR, OSM, OSMR, OSTF1, OXR1, P2RX1, P2RX4, P2RX5, P2RX7, P2RY10, P2RY12, P2RY13, P2RY14, P2RY6, PADI2, PAH, PANK1, PARP12, PARP14, PARP15, PARP9, PARVG, PATJ, PATL2, PATZ1, PBK, PBLD, PCBP3, PCBP4, PCCA, PCDH10, PCDHA4, PCDHA8, PCDHA9, PCDHB10, PCDHB11, PCDHB12, PCDHB14, PCDHB15, PCDHB9, PCDHGA10, PCDHGA11, PCDHGA12, PCDHGA5, PCDHGA6, PCDHGA7, PCDHGA8, PCDHGB1, PCDHGB2, PCDHGB3, PCDHGB4, PCDHGB6, PCDHGC4, PCDHGC5, PCED1B, PCLAF, PCMTD2, PCNA, PDCD1, PDCD1LG2, PDE4B, PDE7B, PDE9A, PDIA2, PDPN, PER2, PER3, PFN1, PGBD5, PHEX, PHF19, PHKA2, PHOSPHO2, PI3, PICK1, PIK3AP1, PIK3CD, PIK3CG, PIK3R5, PIK3R6, PILRA, PIM2, PIP4K2A, PKP4, PLA1A, PLA2G2D, PLA2G6, PLA2G7, PLAAT4, PLAC8, PLAU, PLAUR, PLCB1, PLCB2, PLCG2, PLCL2, PLCXD2, PLEK, PLEKHA1, PLEKHA7, PLEKHH1, PLEKHH3, PLEKHO1, PLEKHO2, PLGRKT, PLK1, PLP2, PLSCR1, PLTP, PLXNA2, PLXNB1, PLXNC1, PMAIP1, PMCH, PML, PMP22, PNP, POC1A, POSTN, POU2AF1, POU2AF3, POU2F2, POU3F3, POU5F1, POU5F1B, PPA1, PPARA, PPFIA2, PPFIA4, PPM1M, PPP1R16A, PPP1R16B, PPP1R18, PPP1R26, PPP1R37, PPP3CC, PPT1, PRAM1, PRC1, PRDM1, PREX1, PRF1, PRKCB, PRKCG, PRKCQ, PRKD1, PRKN, PRMT7, PRPF40B, PRR11, PRR5L, PRRX1, PRSS3, PRXL2A, PSMA2, PSMA3, PSMA5, PSMB10, PSMB3, PSMB8, PSMB9, PSME1, PSME2, PSTPIP1, PSTPIP2, PTAFR, PTGDR, PTGDS, PTK2B, PTPN22, PTPN3, PTPN6, PTPN7, PTPRC, PTPRCAP, PTPRE, PTPRJ, PTPRO, PTTG1, PWWP2B, PYCARD, PYHIN1, RAB11FIP3, RAB17, RAB26, RAB27A, RAB31, RAB33A, RAB37, RAB3IP, RAB40AL, RAB40B, RAC2, RAD51, RAD51AP1, RAD54L, RAP1GAP, RARRES1, RASAL3, RASGRP1, RASGRP2, RASGRP4, RASSF4, RASSF5, RBM4B, RCSD1, REC8, RELB, RELT, REP15, RERE, RETN, RFK, RFTN1, RGL3, RGS1, RGS10, RGS12, RGS13, RGS18, RGS2, RGS6, RGS9, RHBDF2, RHEBL1, RHOF, RHOG, RHOH, RIGI, RILPL2, RIN3, RIPK2, RIPOR2, RIPPLY2, RNASE1, RNASE2, RNASE6, RNASEH2A, RNASEH2B, RNPC3, RPL39, RPS6KA1, RRAGB, RRAS, RRM2, RSAD2, RSPO3, RTN1, RUBCNL, RUNX3, RXRA, S100A10, S100A16, S100A8, S100A9, S100B, S1PR2, S1PR4, SAA1, SAA2, SALL2, SAMD3, SAMD9, SAMD9L, SAMHD1, SAMSN1, SASH1, SASH3, SAT1, SAXO6, SCIMP, SCML4, SCO2, SDC3, SDCBP, SEC16B, SEC61G, SECTM1, SELE, SELL, SELP, SELPLG, SEMA4D, SEMA6A, SEMA6C, SEMA7A, SERPINA1, SERPINB1, SERPINB8, SERPINB9, SERPING1, SFMBT2, SFN, SFRP2, SH2B3, SH2D1A, SH2D2A, SH3BGRL3, SH3KBP1, SH3YL1, SHANK2, SHANK3, SHC2, SHCBP1, SHISAL2A, SHKBP1, SHROOM2, SIGLEC1, SIGLEC10, SIGLEC12, SIGLEC7, SIGLEC9, SIRPA, SIRPB1, SIRPB2, SIRPG, SIT1, SKA2, SKA3, SKAP1, SLA, SLA2, SLAMF1, SLAMF6, SLAMF7, SLAMF8, SLC10A5, SLC11A1, SLC15A3, SLC16A6, SLC17A9, SLC19A3, SLC1A3, SLC22A17, SLC22A23, SLC22A3, SLC22A5, SLC23A3, SLC24A1, SLC25A19, SLC25A27, SLC2A9, SLC31A2, SLC35F2, SLC39A5, SLC39A8, SLC40A1, SLC41A2, SLC44A3, SLC5A10, SLC5A12, SLC6A3, SLC6A8, SLC7A5, SLC7A7, SLC7A9, SLC8A1, SLC9A7, SLCO2B1, SLCO5A1, SLFN11, SLFN12L, SMAP2, SMS, SNX10, SOAT1, SOCS1, SOCS3, SOD2, SORBS2, SOWAHB, SOX13, SP100, SP110, SP140, SPAG16, SPANXC, SPATA20, SPATA6L, SPC25, SPHK1, SPI1, SPIC, SPIDR, SPOCK2, SPP1, SPTSSA, SQOR, SRCIN1, SRGN, SSH3, SSR4, ST6GAL1, ST8SIA1, ST8SIA4, STAB1, STAC3, STAMBPL1, STAP1, STAT1, STAT4, STIL, STING1, STK10, STK17A, STK17B, STK26, STRA6, STRIP2, STX11, STX3, STXBP4, SUCNR1, SULF1, SUOX, SUSD3, SYK, SYNE3, SYT9, TACC2, TAGAP, TAP1, TAP2, TAPBP, TARP, TAS2R13, TAS2R5, TASL, TBC1D10C, TBC1D8, TBC1D8B, TBL1Y, TBX21, TBXAS1, TCF7, TCIRG1, TDO2, TEF, TENT5C, TESPA1, TFEC, TFPI, TFPI2, TGFB1, TGFBI, TGM2, THEMIS, THEMIS2, TIFAB, TIGIT, TIMP1, TIMP2, TIPE2, TK1, TLR1, TLR10, TLR2, TLR4, TLR6, TLR7, TLR8, TM6SF1, TMC8, TMED6, TMEM130, TMEM150B, TMEM156, TMEM176A, TMEM176B, TMEM178A, TMEM200A, TMEM236, TMEM273, TMEM71, TMEM8B, TMSB4X, TMSB4Y, TMTC4, TNC, TNF, TNFAIP3, TNFAIP6, TNFAIP8, TNFRSF10A, TNFRSF11A, TNFRSF12A, TNFRSF13B, TNFRSF17, TNFRSF18, TNFRSF1B, TNFRSF21, TNFRSF8, TNFRSF9, TNFSF11, TNFSF13, TNFSF13B, TNFSF8, TNIP3, TNNT1, TNRC6A, TOGARAM2, TOMM5, TOX, TOX2, TPCN2, TPM3, TPM4, TPP1, TPTE2, TPX2, TRABD2A, TRAF1, TRAF3IP3, TRAK1, TRAM2, TRANK1, TRAT1, TREM1, TREM2, TRIM21, TRIM22, TRIM69, TRIM9, TRIQK, TRPM2, TRPM3, TRPV2, TSGA10, TSNARE1, TSPAN4, TTC16, TTC21B, TTC28, TTK, TTN, TUBA1B, TUBA1C, TUBA4A, TUBG2, TXLNB, TXNDC17, TXNDC5, TYMP, TYROBP, UBASH3A, UBASH3B, UBD, UBE2C, UBE2L6, UBE2T, UNC13D, UNC80, UPP1, USP18, USP9Y, UTY, VAMP1, VAMP5, VAV1, VCAM1, VCX3A, VCX3B, VDR, VNN2, VPREB3, VRK1, VSIG4, VWCE, WARS1, WAS, WDFY4, WDR6, WIPF1, WNT5B, XAF1, XBP1, XCL2, XIRP1, XYLB, YARS1, ZAP70, ZBP1, ZBTB10, ZC2HC1C, ZC3H12D, ZDHHC11B, ZDHHC23, ZEB2, ZFHX3, ZFP37, ZFYVE9, ZKSCAN1, ZMYND15, ZMYND8, ZNF101, ZNF112, ZNF214, ZNF221, ZNF250, ZNF334, ZNF33B, ZNF395, ZNF436, ZNF440, ZNF443, ZNF445, ZNF471, ZNF491, ZNF502, ZNF528, ZNF547, ZNF551, ZNF559, ZNF595, ZNF683, ZNF697, ZNF704, ZNF713, ZNF718, ZNF772, ZNF776, ZNF789, ZNF831, ZNF836, ZNF846, ZP3, ZSCAN2, ZSCAN31, ZSCAN9, ZYX

Column: 41467_2021_24112_MOESM6_ESM.xlsx-TableS5_TMB_Correlates-Unnamed_1
Caption: in TMBhigh tumors, demonstrating weaker association between TMB and transcription than PD-L1 (Supplementary Data **4**)  Supplementary Data 4
Genes (259): ABAT, ABRAXAS1, ACOT7, ADAM15, ADISSP, AHCY, AKAP7, ALDH1L1, ALYREF, ANK3, ANKAR, ANKRD13B, ANXA10, APOBEC3B, ARID5B, ASF1B, ATAD3A, ATRNL1, AURKB, B4GALT2, BBIP1, BIRC5, BLVRB, BRD10, CARF, CARHSP1, CASR, CASTOR2, CBX2, CCDC186, CCDC7, CCDC86, CCNF, CCT5, CD1C, CDC14A, CDC20, CDC25B, CDCA3, CDCA5, CDCA8, CDCP1, CDK4, CDK5, CENPM, CENPO, CFL1, CFTR, CHD9, CHST9, CIRBP, CISD3, CKS1B, CLCA4, CPQ, CRYBB1, CSAG1, CSAG3, CSNK1G3, DISP1, DNAH7, DNMT3B, DNTTIP1, DOP1A, DUOX2, DUOXA2, DUSP14, DUSP5, DYNC2H1, E2F1, EFHC1, EIF5A, ESPL1, EXOSC4, FAM228B, FANCG, FBXO6, FCER1A, FEN1, FMN2, FMO4, FMR1, FOXM1, FOXRED2, FRA10AC1, FXYD2, GALK1, GAS2L1, GINS4, GIT1, GPR52, GPRIN1, H2AC12, H2AC13, H2AX, H2BC12, H3C10, HAO2, HCN2, HERC3, HGH1, HMBS, HMGN5, HOXA2, HSD17B10, HSD3B7, HSPB1, IFRD2, INTS6L, IRAK1, JMJD1C, KAT6B, KIF18B, KLC3, KLHDC1, KLHL3, KNSTRN, KPNA2, KPNA5, LAG3, LCA5, LIMK1, LPAR6, LRP3, LRRC59, LRRC70, MAGEA12, MAGEA3, MAGEA6, MBD5, MCM10, MCM2, MCM7, MDH2, MESP1, MMP10, MMP3, MRPL36, MRPS12, MRPS17, MYBL2, MYO3B, NACC1, NCS1, NIBAN2, NME2, NPHS1, NR2C2AP, NRG3, NUDT1, NUDT8, PACSIN3, PAFAH1B3, PAGE5, PAQR4, PBLD, PDXK, PEPD, PGAM5, PIK3R1, PIMREG, PKMYT1, PLIN3, PNISR, PNN, PNRC1, PNRC2, POC1A, POR, POTEE, PPFIA3, PPL, PRAME, PRPF38B, PSAT1, PSMD2, PTEN, PTPRQ, PTRH1, RAC3, RAD51, RALBP1, RASSF6, RCC1, RECQL4, RIPOR1, RNASEH2A, RNF145, ROMO1, RPUSD3, SAC3D1, SACK1D, SEMA6A, SENP7, SETDB2, SLC12A1, SLC25A10, SLC25A19, SLC25A39, SLC27A4, SLC3A1, SLC52A2, SLC5A6, SLC6A9, SMAD5, SMKR1, SNX21, SSNA1, SULT1C4, TAS2R13, TAS2R14, TAS2R30, TAS2R46, TAS2R50, TAX1BP3, TBL2, TCEAL1, TCF7L2, TET2, TK1, TMEM132A, TMEM147, TNFRSF10B, TNNT1, TONSL, TPT1, TPX2, TRAIP, TRIP13, TSEN54, TSPAN1, TSPAN8, TUBA1C, TUBB2A, TUBB3, TUBB4B, TVP23C, UBE2C, UBE2S, UGT1A8, UGT1A9, UHRF1, WDR62, YWHAG, YWHAZ, ZC3H6, ZDHHC12, ZMYND19, ZNF154, ZNF33A, ZNF33B, ZNF429, ZNF587B, ZNF660, ZNF706, ZNF814, ZNF816, ZNRD2, ZP3

Column: 41467_2021_24112_MOESM4_ESM.xlsx-Sheet1-Supplementary_Data_2_-_58-gene_signature_with_coefficients
Caption: and TMB. Training was conducted in the 366 phase II trial samples. Transcriptomes from **2**  Supplementary Data 2
Genes (33): AVP, CRIPTO, CRLF1, CXCL9, DAPL1, ERCC4, FAM135B, FAM180A, GYG2, HBE1, IFNG, IGSF1, ISLR2, LZTR1, MED19, MRM2, NCCRP1, NOMO2, OBSCN, PANO1, PJVK, PLK3, PLPBP, QRFP, REXO5, RPA3, RUMY4, SENP2, SLC18B1, SPATA20, STEEP1, TMED2, ZSWIM6
